Paper: PMC5435727
Source: Rummagene, which extracts columns of genes from supplementary tables. Genes are given as human symbols even where the study used another organism, and not in the table's order.

Column: 41598_2017_1767_MOESM2_ESM.xls-Cytokines-Comparison; 41598_2017_1767_MOESM5_ESM.xls-Cytokine_vs_gene-Genes
Caption: of a broad range of cytokines in TBDM patients have been reported in diverse populations**1**  Supplementary Dataset 1
Genes (17): VEGFA, IL4, IL15, IL17A, CCL3, IL13, CCL11, IL9, IL7, CCL5, CCL4, IL2, IL6, CCL2, IL10, IL5, CXCL10

Column: 41598_2017_1767_MOESM3_ESM.xls-DEGs-Comparison
Caption: the TBDM, TB and DM subgroups to the healthy subjects (Fig. 3A, Supplemental File **2**)  Supplementary Dataset 2
Genes (1507): RNPC3, IARS1, CRY1, DSE, TGFBR3, RNASE2, USP15, TFPI, DMTN, NIBAN3, EEIG1, LCN2, KLRG1, UCKL1, CD68, H1-2, MPZL2, ZDHHC19, CAVIN2, MTDH, SBNO2, SUSD3, RAB18, SPRY1, XAF1, ZNF329, TLE1, MEX3C, ANKRD30B, COQ8A, CASP4, NBPF11, RSU1, PDCD2L, C12orf57, PIK3IP1, ITGA2B, LAMA5, C3AR1, MYOM2, TOB1, SRPK1, RSRC2, ESYT2, RABL2A, MSRB2, LYST, STEAP4, PTGES3, NEIL2, SOD2, JCHAIN, CNTNAP2, GLOD4, OSBPL10, RSBN1L, BEND5, TSLIG3A, PDE4C, ITGB5, BCL3, WSB2, CNPY4, FAM3C, N4BP2L2, TMEM170B, NFXL1, GAB2, LILRA6, UBQLN2, DNAJB14, RPS5, GOLGA8B, FGFBP2, SLC4A1, G6PD, SCOC, NFAT5, GRAP, TAP2, VWF, HNRNPC, TNFAIP6, UHMK1, SS18, BRIX1, LEPROT, PNOC, SH3BGRL, PTGR2, TMT1A, NCALD, DEFA1, VAMP5, FAM241A, CALD1, PRAG1, CCSER2, PLXNC1, PSMB9, USP38, MEGF9, EPHA4, PSIP1, AFMID, IER3, CCT3, RTBDN, ARL4A, SH2D1A, ZNF529, SPOPL, RBIS, RETREG1, AMY1C, H2AC18, STAB1, CHMP2B, MMRN1, TAOK1, C11orf21, ARHGAP21, AIRIM, DENND1B, RPL26, HSPA1A, CUL5, CARD6, ZFP36L1, CHI3L2, PARP9, ASNS, UTP3, RANBP10, DCTN4, CD96, BCL11B, HELZ2, IFITM1, ANKRD36B, ADGRG3, GIMAP2, IFFO2, CR2, CD3G, CD40LG, CYTIP, FAM120A, LTBR, HMGB1, AIM2, CXCR1, SERPING1, FOXO1, PASK, BRWD3, TMX4, TRA2B, AIRE, ERO1A, DEK, HNRNPA1, ZNF256, WDFY1, VOPP1, PIK3AP1, CAMP, KLF4, CD69, TMEM33, STAT1, EXOC1, SLAMF1, NFIL3, H2BC12, GBP2, GYG1, PIK3C3, ORM1, MAP3K1, KDM3A, PSTPIP2, FHIP2A, DRAM1, ACSL1, PTGDS, PPP1CC, DDX3X, MYBL1, PKIA, CACNA2D3, HLA-F, TDRD7, MFSD1, ANAPC13, MAPK14, ZNF831, LRATD2, PPP1R16B, GRPEL2, VCAN, ATP6V0E2, USB1, VEGFB, CD247, KCNJ15, PBX3, CPOX, TSPAN18, RNF213, EAF1, RASGRP3, LILRA2, NAE1, DIPK1A, XK, CHMP5, BCL6, SEPTIN7, TRIB2, ADD3, CD8B, TRAPPC6A, HNRNPH3, OSM, MARCKS, P4HA1, PNKD, GNG7, RSAD2, KAT2A, CLEC4A, PAQR8, BIRC3, IDI1, MAL, ASB8, NOC3L, ANKRD50, RUNDC3A, CASP5, HCAR2, H2BC5, PPP2R2B, YPEL1, CD27, C2, RPN2, SOS1, SBF2, CCR3, MAFB, DHX9, ABCA1, THEM6, PPP4R3B, TM2D1, PDPK1, C1GALT1C1, SCYL3, PAPOLA, ESPN, STRIP2, RAP1B, PCNA, NAMPT, RAB33B, H2BC21, PHLDB1, TNS3, CTBS, CABIN1, BRI3, GET1, ITGB3, CERS6, VPS13B, CD28, GPR84, CCDC191, TLR5, RPS4X, GP9, ANXA3, UBLCP1, CAMK2N1, CD79B, CD52, PHF14, SLC22A4, F2RL1, FBN2, VPS13C, ST6GALNAC6, NR3C2, PGLYRP1, CDC25B, GNG11, LCK, ZFP82, PPWD1, ZNF302, LYRM1, DUSP1, BLCAP, GALC, MTRR, PCDHB9, GOLT1B, RHOH, BCL11A, BNIP2, TNFAIP8, S1PR1, CHURC1, IGF2BP3, SPCS3, WDR37, TIPARP, CD151, PRF1, KLRB1, PCGF5, CD300C, SLC16A6, CAPZA1, GBP5, H1-10, SLC11A1, MORF4L1, FLT3LG, RHOQ, RPL36, SNX16, JHY, ITGAX, DSC2, FASTKD4, ECI2, CYRIB, WWP1, HBE1, CDK11B, ACTR3, LGALS3, IFNLR1, ODAD4, CD79A, HACD4, LYPD2, EVI5, SAMD9L, SDCBP, MCTP1, TAF15, TMX1, MYC, SLC40A1, NBPF10, SPAST, CYP27A1, RTP4, CXCR6, MLKL, GOT2, PACSIN1, EVL, CYFIP1, ANAPC1, BCAS4, NETO2, FRMD3, ZNF548, SAMD3, THOC3, SMARCA2, SLC25A42, PLOD1, CEACAM1, MTRFR, HEBP2, USF2, AUTS2, FBL, ELANE, RBCK1, FCER1G, NUP54, RPL9, TC2N, SORT1, AP1S2, MRPL15, CD48, CCP110, G3BP1, GZMK, MED13L, PDZK1IP1, SP110, SERPINA10, RFX2, H2AC20, SCO2, MAP3K8, PIM1, LSP1, SLC71A2, NRBF2, RAB5A, IL15, THEMIS, PIP4K2A, COMMD8, PILRA, MGST1, ABCC4, TDP2, UBE2E1, OSBPL11, H2AJ, TRIM25, MATK, LRG1, EVI2A, PSG3, G6PC1, OXR1, SMARCD3, AQP10, BMX, TNFSF10, HABP4, DTWD2, ITPR3, ZNF223, RPS28, RPL21, PTPRCAP, STAT4, RAB24, TIGIT, MGAM, IL23A, LIMK2, TMEM167A, IL10, MTX3, CSRNP1, DNM3, LRRK2, UBASH3A, FBXO6, CLEC2D, PIK3C2B, SOX8, FAM13B, DBNDD1, ANO9, CD44, ARG1, APOBEC3A, ITGAM, SLC38A1, CXCR3, DYNLT1, EPHX2, AURKAIP1, PPT1, EDEM3, DNAJC25-GNG10, DIPK2A, THUMPD1, GASK1B, LBH, HNRNPLL, CHD1, LY96, SESN1, AMMECR1L, CXCL16, CKLF, MAN1C1, NBPF20, MCM8, WARS1, SUCLG2, BST1, NCR3, STX11, SEC24D, ELOVL4, GLIPR2, RIOK3, CPVL, OASL, LILRA5, FBLN5, FCGR1A, NIN, SLK, TLR7, HECA, TDRD9, SLC4A5, RSBN1, BEX2, SLC29A1, ZBP1, PTMA, LANCL1, PDLIM7, PPAT, ARRDC3, GAL3ST4, C1orf115, RPUSD2, DTX3, RNF144A, CEBPB, DPH5, RFX7, KIF20B, FCMR, PANK2, VIPR1, ACSS2, SVIL, ESYT1, MSL3, DSTYK, HAUS2, BRSK1, SAP30, CCNB1IP1, BCAT1, TBC1D10C, CD8A, ZFP90, KCTD12, BIN1, SENP7, ABLIM1, CYP1B1, PTGDR, NT5C3A, SLC7A6, ZFYVE21, LAMTOR3, ADCY3, OSTC, SFT2D1, MBNL3, ISCA1, CNIH4, SLC2A3, F5, TOP1MT, SEPTIN4, BAMBI, SH2D1B, ARL5A, SKAP1, SPIB, MARCHF7, NT5C2, GARRE1, VPS4B, ACSL4, SLC25A44, NSMAF, ALPL, TCN2, PTPN12, KPNB1, CISH, MT1A, TICAM2, FYB1, OPLAH, ANKRD36, THNSL1, PNPLA8, SEPTIN5, MMD, ANKRD33, PDCD10, MADD, CTLA4, TSEN54, HLA-DOA, IL11RA, MAP4K1, JAM3, CALHM6, GTF2A1, FTH1, ICA1L, INTS8, TRABD2A, KRT72, SRP9, ST8SIA4, PF4V1, TRIM58, ROPN1B, NIBAN1, CYBB, RPSA, LYPLA1, INPP4B, NDUFAB1, TREML1, CFAP410, KYNU, HSPA1B, NUDT1, GLRX2, NSG1, KCTD6, DPYSL2, IBTK, TMEM116, TCF7, ALPK1, CCPG1, MAT2B, GPR68, C18orf32, COBLL1, TAF6, PATE2, ID3, CD72, FCRL2, ECHDC2, IFIT1B, LRFN3, PTGS2, CREG1, GRN, HLA-G, ATF3, DENND11, NOP10, ERLIN2, SLC24A4, ACVR1, MARCO, MBNL1, RGS19, CTSL, RPS15A, ZC3H15, STAG2, BEX3, UBE2G2, POLB, CRISPLD2, ATP8B2, GMFB, DDX24, CD86, TCEA1, ELOVL5, CARD11, RUNX3, CTSA, ASGR2, CMPK1, CD19, TBC1D9, IL18RAP, BACH2, NLRC3, PFKFB3, HPRT1, XRN1, NARS1, DCAF6, DRC2, LYRM7, TSPAN5, RAB32, FBXL5, ITK, ZEB2, RNASEL, HCAR3, MARCKSL1, TCF3, GDPD1, UBL5, RPL7, PNPLA7, WDR82, CDR2, INKA2, ARL6IP5, NDUFB5, AHCTF1, DLD, TMED5, LTBP4, TLR4, TCP1, LARP4, NCK2, DOCK9, CYB5R4, ZFR, PLEKHA1, ZSCAN18, RGL2, FOLR3, ARTN, SLC38A2, SLC6A12, FGD2, REPS2, TUT7, ABLIM3, PLXDC2, HSPA6, C1GALT1, SMARCA5, SAR1A, KLHL3, PTGDR2, NCF4, GNS, SMNDC1, HK3, RCBTB2, TIMM10, NCF1, ECHDC1, LAT, IRF8, BLVRA, SMOX, NBN, ALOX5AP, RBM47, NRGN, LYAR, IKZF3, PTGS1, FH, PCMT1, SELENOF, F13A1, ZMYND15, DEFA3, CHSY1, NMT2, CTSO, PPP1R13B, PARP14, MRPS26, PDE5A, GK, SLC6A8, NR2C2AP, HEMGN, TXNDC17, KBTBD7, GSTM3, ETFRF1, TTC27, TXNDC9, AGFG1, SPN, DENND2D, SRP72, NHLRC3, FBXO9, SEMA4A, CRIP1, ATOX1, IL7R, QPCT, S1PR5, TNFSF13B, AMY2A, NUBPL, DEFA4, EIF4G2, RNF138, IRF7, SNRK, SIGLEC16, H2AC19, ABTB3, ABRACL, SCARF1, DACH1, MCTP2, PLEK, NCF2, FAM171A1, TSPAN13, NBEAL2, PRKCQ, SDHD, BLK, NSUN5, EDAR, TTC3, PLEKHB1, LSM4, HMCES, UBE4A, SEL1L3, TPST1, GCA, GTPBP3, CGGBP1, HNRNPDL, TMEM204, S100A12, CCDC102A, LY9, UQCRHL, TCN1, LAP3, SNX25, TM9SF2, KPNA3, NCOA5, ITM2A, WDR54, SHMT2, SAT1, PPBP, ZRANB2, ATF4, BANK1, SLFN5, FKBP1A, CTCFL, CBX5, RNASEH2B, AGTRAP, IFI35, IL18R1, SAMD9, ATG3, CHST15, WDCP, VNN1, ISG15, EPSTI1, CLIP1, CTSD, TRAPPC10, TMEM176A, SLC16A3, CDA, F11R, CIAO2A, RGS2, RAP2C, CBLB, TBC1D2, NOSIP, INTS6, SPOCK2, CSAD, MTPN, PHOSPHO1, OAS3, E2F2, DHRS3, GPBAR1, POU2AF1, ITPRIP, LEO1, FOXK1, TUBB1, IER3IP1, NAT10, CCNG2, CREB5, SRRD, GPR65, VPS37A, UBE2L6, TNS1, ATP5F1C, MIMS2, FCGR3A, ANXA2R, TRAF5, ITPKB, UBE2Q2, FBXO7, TMEM109, PCED1B, DNAJC9, LRRN3, MOAP1, TAP1, STAP1, AGL, FAS, NLRC4, FBXL3, CCR7, CLEC5A, UBE2K, VSIR, RASSF6, BBS2, TRANK1, PJA2, PMEPA1, P2RY14, CYP4F3, CETP, DYSF, ARPC5, GBP4, SNTB1, HACD3, KMT2A, SLAIN1, PDE7A, FEZ2, JAK2, ETS1, SHTN1, UGGT1, LPAR5, SAP30L, LHFPL2, IFI30, AFF3, PPP2R3A, ZMPSTE24, CALM2, PRRC2C, SH3BGRL2, LDLRAP1, PDE9A, FAM133B, POLR3E, LMNB1, TMEM126B, SNRPN, FCGR3B, SNRNP27, TNFAIP2, MME, GOLGA8A, CD7, DEGS1, KIF1B, RPS23, KIF5C, SPTBN1, SUB1, EZR, DPYD, PPM1D, LILRB4, CDC26, LMO4, COCH, KLHL2, MRPS27, TSPAN9, PLAC8, RNF24, GMFG, ACADM, BLVRB, HEBP1, NCOR1, HDAC7, RAB8B, ZNF395, HSD17B12, HSPA4, IFIH1, CARD16, IRAK3, MTF2, RPL4, ZNF91, PLAUR, IFIT1, CCAR2, DCLRE1C, TMEM158, CNPY3, PPP4R1, PGD, MT2A, RNGTT, CA4, HBZ, NABP1, RORA, IQGAP1, DDX60L, TNFRSF13B, FAM117B, LDHB, PRDM1, SIDT1, INTS2, TUBA4A, YIF1B, CSGALNACT2, CD2, LIME1, SOCS1, STAT2, BIRC2, B4GALT5, BATF2, GPR160, FNDC3A, DCUN1D1, C1QB, PHF21A, CPD, PLSCR3, ABCB10, CSTF3, ASF1A, FLVCR2, ACTA2, RAB31, HDAC4, RPL23, TLR8, ATF7IP2, DCP2, NPC2, RAX2, NELL2, TSPAN3, CEACAM3, AXIN2, IFI44, BMI1, CUX1, CCL4L1, ADGRE3, NOD2, CACNA1E, TLE5, ABHD14A, TTC9, MCEMP1, HLA-C, NUMA1, S100A9, AGAP6, ANP32A, CD58, LPCAT2, MS4A7, OSCAR, RRAGD, EGF, MMP9, RAB10, IFI44L, GUCY1A1, RBM7, ZCCHC14, CD164, HSF2, PLEKHF1, FRG1, PHB1, ENTR1, GIMAP5, PPP1R12A, TNFRSF25, SIRPG, OLR1, ZNF296, RHOB, CREBRF, FCRLA, TCL1A, GSPT2, LILRB2, PIP4P2, CIMAP1B, MEGF6, STK3, OCIAD2, GBP1, UBA6, ZNF148, ATP11C, C9orf72, FCER1A, EPB41L3, IL1RN, EIF3A, CDCA7L, RIN2, RAB20, GNPDA2, PPP3CC, RGCC, SERINC1, EPB41, CPEB4, IGSF6, NME8, CD14, DUSP3, APEX1, CD22, TBCD, COX7B, H4C8, OSBPL8, TWSG1, CARMIL2, SLC2A14, PRKCH, TOM1, TXNL1, OAS1, ANKDD1A, SNX3, KLHDC8B, LYSMD2, NLRP1, TIFA, BCL2, AMD1, NFE2L2, RHOT1, PRXL2A, IVD, SMPDL3A, RPL13A, FYTTD1, SCARB2, NADK, CR1, PICALM, NFKBIZ, ZBTB4, FCRL3, KCNJ2, ABCB1, ZFP36L2, MORC2, BZW2, ZNF30, SLFN11, PGS1, VAV3, CXCL10, IL1RAP, PRPS1, DHX15, FCGBP, USF1, SLC44A1, CD83, ACER3, MSRB1, TYMP, GLRX, FCHO1, PROS1, CD6, SLC26A8, CSNK1E, ANPEP, RAD51, SIPA1L2, TESC, RAP1GAP, VPREB3, ADARB1, STRBP, TMEM140, TMED7, ATP8B4, PLSCR1, RHBDF2, GNAI3, CLIC4, ADISSP, TCEA3, IFRD1, PFKFB4, FNDC3B, MAP3K4, CD3D, HSPH1, SREK1, SLAMF8, E2F5, AQP9, RMI1, PHTF1, TLR1, DNAJC28, FBXO31, CAMK1G, MAZ, GNB4, PYGL, IRF1, CCDC25, ICOS, MX1, GCH1, VPS13A, KREMEN1, MPO, VPS35, TARP, LEF1, CRYZ, E2F3, NPTN, BUD23, EIF4E3, NFIC, MPL, CLYBL, ANKRD22, TMEM176B, FFAR2, GAS6, SRBD1, MAP3K20, GIMAP1, CFAP68, GADD45B, ZNF438, CARNS1, HERC5, DUSP6, RASGRP1, OLIG2, MYL9, HHEX, RNF20, TBC1D4, FAM8A1, MAGED1, CDK11A, FCER2, CD5, ATP6V0A1, MYBPC3, ARID4A, GRWD1, SAMD14, HPSE, PARP10, VCPIP1, SIRT1, MEFV, SACM1L, ACTRT1, SLAMF6, P2RY10, HLX, EIF2AK2, HLA-DOB, MAGEE1, RPL13, GPR183, EMILIN2, OR2W3, P2RX1, NAIP, PBXIP1, GLS, OLIG1, FPR2, FAR1, ADAP2, RAPGEF2, BAZ2B, FGFR1OP2, SPPL2A, ITGB7, PADI4, USP1, PEBP1, SPICE1, HNRNPL, TRIP12, AKR1B1, SHISAL2A, MYOF, PVRIG, IL10RB, MOB4, GNLY, ICA1, MDC1, DIP2B, SBK1, CD38, CD55, ZNF641, SIGLEC5, ZAP70, TLK1, MAX, UBE2O, HP, GEMIN4, FLI1, IL32, RPLP0, TRIM21, DHRS9, RPL3, TSHZ3, RADX, ROPN1L, ARHGEF1, CEACAM8, CAMK4, CACNA1I, SYTL2, VNN2, TRAF3IP3, ZNF792, POLD2, DNAJC10, DR1, LEPROTL1, WTAP, TOPORS, NAB1, RPS3, TMEM144, HPS1, CDK9, DCAF11, MPRIP, ATP6V1A, IFNAR1, TRAT1, AMY1B, ZNF683, MXI1, DDIAS, NMI, IFIT3, CRIP2, PEAK3, BTLA, SLC25A38, CD3E, TMEM106A, MPZL1, CIRSR, SCYL2, CCR2, SEC24B, RAB5IF, ZNF23, CLEC12A, TRIM28, GRK6, SELP, P2RY8, PJA1, BAZ1A, SPATA13, TRAFD1, GPR18, YWHAH, TXK, NIPAL3, IFIT2, FAM89A, SNRNP40, ZNF200, ADM, TMEM121B, IL2RB, RUNX2, HDAC2, STMN3, FLNB, STIM1, IMPDH2, SNX10, ADO, CLEC4D, CEACAM6, VPS9D1, RASSF1, SBDS, YWHAB, PARM1, KRT23, KLF12, NDRG2, IFI16, HSH2D, PLCG1, ATP6AP2, AHSA1, CASP1, FANCE, C4BPA, FPR1, COL9A2, ZBTB9, EOMES, P2RY13, TECPR2, TLE4, POLR1E, TRIM22, ITPRIPL2, OLFM4, SAMSN1, DGKA, SP3, LIN7A, UPP1, SEPTIN1, RNF10, LRIG1, EPHA1, IL1B, YIPF4, S100A11, BMS1, MAP1A, VCL, RNF149, DDX10, KLRF1, ZNF827, RALB, MTMR6, RRP15, YWHAG, ORAI1, SMCO4, LTBP3, TCTN1, GDF1, IFITM3, MAF1, ZNF281, BPI, TAGAP, IFI6, CSTA, RPS2, SERPINE2, FAM168B, GPRIN3, JUNB, SH2D3A, KLHL24, POMP, RPL5, ZNF544, EEF1D, RABL2B, RPS8, PTGER4, SYNJ1, FBXO33, LMO2, CXCR5, GOLPH3, ZNF3, CD36, SOCS3, JADE2, MFGE8, ZNF22, HAT1, TCF7L2, WIPF1, ZNF93, CCR1, NUMB, ATF6, HSP90AB1, AMY1A, TXNDC12, GSTM2, BEND7, RPL22, MOB1A, VAMP7, PLOD2, MXD1

Column: 41598_2017_1767_MOESM3_ESM.xls-IPA_upstream-Unnamed_0
Caption: the TBDM, TB and DM subgroups to the healthy subjects (Fig. 3A, Supplemental File **2**)  Supplementary Dataset 2
Genes (615): ERBB2, NCR3, CREBBP, IFNA10, DUSP1, TBK1, TXN2, STAT2, INHA, PPP2CA, CLEC6A, LHCGR, CTSS, STAT1, GATA3, BRD2, HSF2, LGALS1, IFNK, C3, C5, RNF216, GNA15, DICER1, ORMDL3, VIP, IFNG, SMARCB1, VIPR1, EPO, ELF4, GPX1, ESR1, CXCL2, IFNA8, LECT2, EGR2, IL27RA, NOTCH1, STAT6, HRH1, PROCR, GNMT, HPGDS, FNDC5, LIF, CNDP2, USP18, VRK2, TNF, PRMT7, INHBA, PSMD4, ZBTB16, MAP3K1, TLR7, VPS26B, ZXDC, OSTM1, PARP1, TXNRD1, HRAS, IL13, PRKCA, SAMSN1, SMTNL1, MAP2K1, MACROH2A1, LBP, WAC, EP300, HOXD10, SPHK1, FOSL1, SOCS3, NPC1, NPPA, VTN, TGFB1, CXCL11, PGR, SMAD4, RIGI, JUND, ATF2, FASLG, IFNL1, PLK4, TAB1, JUN, PPRC1, IL24, IFNA6, EDNRA, AR, BMP6, CFTR, CTLA4, NR3C1, CSF2, RYR2, GDF9, NLRP12, MAP2K3, ARHGDIG, IFNA7, KLF1, POR, ZEB2, ERN1, FOXO3, HMGB1, NRAS, JAK3, ING1, AGT, PRKCE, ACKR2, MYC, MEFV, ATF4, CDKN2A, EGFR, JAK1, ATF1, TRIM24, ELN, PPARD, KRAS, CEBPE, ANGPT2, STAT4, GNB2, KIT, HNF4A, FLT3LG, RRP1B, RGS10, TSC22D3, FOS, MUC2, TRAT1, IFI16, BNIP3L, IFNAR2, SOX11, TNFRSF8, LCK, BRAF, OSM, MXI1, GLI1, THPO, IRAK4, TGFA, PPARG, SLC9A3, EEF1A2, FAS, CXCL6, MSC, S100A9, L1CAM, CCR5, IL1B, MTA3, CEBPA, MYD88, NSD2, CYLD, IRF5, KRT17, IRF4, NODAL, IL17D, IFNA4, IL4R, CCL5, TGFBR2, EBI3, CLCN1, TRAF3, LMNA, HNF1B, GFI1, TAL1, VIPAS39, CARD8, PTGES, FTH1, SP1, MSR1, KEAP1, CYP2E1, IL23A, TSC2, MAX, MED28, DCN, MAP3K7, OGA, RAG1, ITGA1, IFNA21, MAP3K14, RAC1, IRF2, FANCC, EZH2, FSTL3, RELB, IL17A, GSK3B, INSIG1, TRAF5, CCL2, ERBB3, MARK2, MAVS, ETS1, LRP1, SNCA, IL2, DPH5, TYK2, S100A8, EBF1, FYN, PTPRC, CD5, OLR1, LAMA5, SMARCA4, IL5, EIF2AK2, ALKBH5, TNFRSF10A, TAB2, MIF, RNASEL, PPARA, KMT5B, POU2F1, IL4, NFKB1, CHUK, BSCL2, PITPNA, CTNNB1, RPS6KA5, TICAM2, IFNA16, JAK2, RIPK2, ITGAM, IFNL4, ITGAV, IFNA5, EGR1, TWIST2, IFNA2, CD4, IL18, SOD2, NUPR1, NFYA, ITGB3, PRKAA1, TNFSF13B, TNFSF10, NFATC2, FABP4, CD14, STAT5A, STK17A, IFNA14, SATB1, CEBPD, AKT1, SULT1E1, ATP8A2, GATA2, IL10RA, NOG, IL15, CIP2A, PTEN, NKX2-3, APOA1, B3GNT2, RAF1, TLR2, C3AR1, CBFA2T3, IGF1, SOD1, NLRC5, SRF, PRKCD, CD38, CBX5, MAP2K6, LIPG, F2, RNASE1, CD28, MAPKAPK2, AGER, CAMP, CD3E, RPS6KB2, IGFBP7, ELANE, ARNT, PECAM1, PARP9, FCGR2A, REL, PARG, MLST8, KITLG, HMOX1, BDKRB2, MPL, NBEAL2, MRTFA, CIITA, SELPLG, CD2, SYVN1, FCER1G, P2RX4, GAPDH, WT1, FZD9, BCR, ID3, ELF1, ETV4, ERG, IRF7, HOXA9, PIK3R1, CYBB, FADD, PTPN6, IGF2, RASSF1, PRKAG3, IKBKE, NFKBIA, BCL3, DDB2, SLC16A3, GPS2, ZNF423, CR2, SCARB1, MYCN, TNFSF12, KCNE3, ZNF143, ADORA2A, VEGFA, IL6R, PLAUR, MED14, NFATC3, SP3, NQO2, ZFP36, NRXN1, PLK2, GATA1, INSR, PAX3, NCSTN, F13A1, IFNGR1, TRB, CAT, IKZF1, IL6, TNFAIP6, TNFAIP3, PDLIM2, MKNK2, IL32, TOB1, TXN, IL1RN, VPS33B, IL1A, PTGS2, RELA, NLRP3, NQO1, RARB, C5AR1, FGF10, TERT, TRAF3IP2, ID2, FCGR1A, BCL2L1, PDCD4, RARA, IL10, CDKN1A, CXCL12, PTGER4, ADORA2B, HAS2, F2R, VCAN, DNASE2, IL12A, IFIH1, HIF1A, CXCR2, CYP4F2, CXCL8, PLAU, NFIL3, PLA2G6, NPC2, PPP5C, IDO1, MTOR, KLF5, IL12B, NCOA2, MAPK8, NOD2, APOE, JUNB, POU5F1, APP, GNB1, HDC, EPAS1, IRF8, CNOT7, CD209, TANK, ESR2, NFYB, PTGS1, SMARCC1, IKBKB, TP53, ZBED6, SYK, CORT, PRL, PRDM1, BTC, TNFSF11, ADIPOQ, TLR4, CDK8, CTSB, C6, ARRB2, BRCA1, NFATC1, P2RX7, EPOR, IFNA17, CSF3R, G6PC3, CASP4, XDH, PYCARD, TRIM21, NEK7, IL27, MBNL3, TRA, SASH1, CGAS, CXCL9, EIF2AK3, IL2RG, NGF, TLR9, PAF1, HDAC2, IRF3, TMBIM1, IL7, CCR1, CCL3, SOX4, TREM1, POU2AF1, ECSIT, RNASE2, IRF9, NOS2, MRTFB, TLR3, CSF1, AKIRIN2, SOCS1, PAPOLA, F2RL1, SOCS6, CLDN7, ABCC8, NRIP1, RET, PRF1, IGBP1, TCF7L2, IFNLR1, ARHGAP21, KLF2, PIK3R2, GPR68, LEP, SREBF1, RICTOR, MAP3K8, CASP8, MAPK1, CEBPB, HOXA10, RUNX1, CD40, SUMO2, PLA2G2D, GLI2, CXCL10, CD70, DYSF, KLF3, INPP5D, EGF, PF4, HGF, STK4, IRAK1, SELP, RPSA, TCF3, IKBKG, S1PR3, CSF3, TNK1, STAT3, APEX1, TNFRSF1A, TRIB2, EIF4E, CSTB, SPI1, LIPE, TGM2, SKIL, GNA12, PIGR, IFNE, IL1R1, TNFRSF9, HLA-G, SUMO3, TPSD1, TIRAP, TACR1, IL3, TICAM1, DDIT3, STING1, USF1, CD44, IFNAR1, HDAC3, CST5, PTHLH, BCL6, IFNB1, PRSS8, LGR4, SCD, SFTPD, HSD11B1, BTK, IL33, EFEMP2, TREX1, ISG15, PAX5, NRG1, TLR5, HDAC1, IL21, IL17RA, XPA, WNT5A, ABCC1, AEBP1, AHR, CACNA1A, KLKB1, PLCG2, PRKAA2, CISH, DOCK8, IRF1, MAPK14, TGFB2, TP73, PRKRA, CD40LG
